Paper: PMC3973948
Gene lists read by software from the paper's tables and supplementary files (Rummagene). Names were converted to human gene symbols, whatever the organism studied; row order is not kept.

Column: 12253_2013_Article_9716.pdf-2-cDNA
Genes (5): TUBA1B, IL1R1, TNF, ALAS1, ZFP91
